Source: Rummagene, which extracts columns of genes from supplementary tables. Genes are given as human symbols even where the study used another organism, and not in the table's order.

Genes (267): ABCB1, AIP, AKT1, AKT2, AKT3, ALK, AMER1, APC, AR, ARAF, ARID1A, ARID2, ASXL1, ATM, ATR, ATRX, AURKA, AXIN2, AXL, BAP1, BCL2L11, BCR, BLM, BMPR1A, BRAF, BRCA1, BRCA2, BRD4, BRIP1, BTG2, BTK, BUB1B, CBL, CBLB, CCND1, CCNE1, CD274, CDA, CDC73, CDH1, CDK12, CDK4, CDKN1A, CDKN1B, CDKN1C, CDKN2A, CDKN2B, CEBPA, CEP57, CHD4, CHEK1, CHEK2, CREBBP, CRKL, CSF1R, CTCF, CTLA4, CTNNB1, CYLD, CYP2A6, CYP2C9, CYP2D6, DAXX, DDR2, DENND1A, DICER1, DLL3, DNMT3A, DPYD, EGFR, EMSY, EP300, EPAS1, EPCAM, EPHA2, EPHA3, ERBB2, ERBB3, ERBB4, ERCC2, ERCC3, ERCC4, ERCC5, ESR1, EWSR1, EXT1, EXT2, EZH2, FANCA, FANCD2, FANCE, FANCG, FAT1, FBXW7, FGF19, FGFR1, FGFR2, FGFR3, FGFR4, FH, FLT1, FLT3, FLT4, FOXA1, GATA1, GATA3, GATA4, GATA6, GNAQ, GNAS, GRIN2A, GRM3, HDAC2, HGF, HRAS, IDH1, IDH2, IGF1R, IGF2, IKBKE, IL7R, INPP4B, JAK1, JAK2, JAK3, JUN, KDM5A, KDR, KIT, KITLG, KMT2A, KMT2B, KRAS, LHCGR, LYN, LZTR1, MAP2K1, MAP2K2, MAP2K4, MAP3K1, MCL1, MDM2, MDM4, MED12, MEF2B, MEN1, MET, MGMT, MITF, MLH1, MPL, MRE11, MSH2, MSH6, MTOR, MUTYH, MYC, MYCL, MYCN, MYD88, NAT1, NBN, NF1, NF2, NFKBIA, NOTCH1, NOTCH2, NPM1, NRAS, NRG1, NSD1, NTRK1, PAK3, PALB2, PALLD, PARP1, PARP2, PBRM1, PDCD1, PDCD1LG2, PDE11A, PDGFRA, PDGFRB, PDK1, PGR, PHOX2B, PIK3C3, PIK3CA, PIK3R1, PIK3R2, PKHD1, PLK1, PMS1, PMS2, POLD1, POLE, POLH, POT1, PRDM1, PRF1, PRKAR1A, PRKCI, PRSS1, PTCH1, PTEN, PTK2, QKI, RAC1, RAD50, RAD51, RAD51D, RAF1, RARA, RB1, RECQL4, RET, RHOA, RICTOR, RNF43, ROS1, RPTOR, RRM1, RUNX1, SDHA, SDHC, SDHD, SETD2, SF3B1, SGK1, SMAD2, SMAD3, SMAD4, SMARCA4, SMARCB1, SMO, SOX2, SRC, STAG2, STAT3, STK11, TEK, TERT, TET2, TGFBR2, THADA, TNFAIP3, TNFRSF11A, TNFRSF14, TNFSF11, TOP1, TOP2A, TP53, TPMT, TSC1, TSC2, TSHR, TTF1, TUBB3, UGT1A1, VEGFA, VHL, WAS, WRN, XPC, YAP1, ZNF217, ZNF703
Column: MOL2-16-3689-s005.xlsx-Table_S3-Unnamed_4
Caption: negative for TP53 mutations. Genetic alterations of serial plasma samples were summarized in Table **S3**  Table S3. Genetic alterations identified in serial blood samples in this study  Click here for additional data file

Genes (126): ABCB1, AKT1, AKT3, AMER1, APC, ARAF, ARID1A, ARID2, ATM, ATR, ATRX, AURKB, AXIN2, BAP1, BLM, BRAF, BRCA1, BRCA2, BRIP1, CBL, CCND1, CD274, CDH1, CDK12, CDK4, CDK6, CDKN2A, CDKN2B, CHD4, CHEK1, CREBBP, CSF1R, CTCF, CTLA4, CTNNB1, CYP2D6, DENND1A, DICER1, EGFR, EP300, ERBB2, ERBB3, ERBB4, ERCC4, ERCC5, EXT1, EZH2, FANCA, FANCL, FAT1, FGF19, FGFR1, FGFR2, FGFR4, FH, GATA3, GNAS, GRIN2A, GSTP1, HGF, IGF1R, IGF2, IRF2, JAK1, KIT, KITLG, KLLN, KMT2A, MAP2K2, MAP2K4, MAP3K1, MCL1, MDM2, MEF2B, MET, MITF, MLH3, MSH2, MYC, NF1, NF2, NOTCH1, NOTCH2, NPM1, NRAS, NSD1, PALB2, PALLD, PARP1, PBRM1, PDCD1, PDCD1LG2, PDGFRA, PIK3C3, PIK3CA, PIK3R1, PKHD1, PMS2, POLD1, POLE, PRKAR1A, PTEN, PTK2, PTPN11, RAC1, RAD50, RARA, RB1, RPTOR, RRM1, SMAD3, SMAD4, SMARCA4, SPOP, STAG2, STK11, THADA, TOP1, TOP2A, TP53, TSC2, TTF1, TUBB3, VEGFA, ZNF217, ZNF703
Column: MOL2-16-3689-s003.xlsx-Table_S2-Unnamed_4
Caption: of 35. Genetic alterations of 35 baseline tumor tissue samples were summarized in Table **S2**  Table S2. Genetic alterations identified in baseline samples in this study  Click here for additional data file

Paper: PMC9580879
